Source: Rummagene, which extracts columns of genes from supplementary tables. Genes are given as human symbols even where the study used another organism, and not in the table's order.

Genes (9): RPS28, FAU, RPS5, RPS27, RPS29, RPS21, RPS15, RPS20, RPS24
Column: jo5c02179_si_001.pdf-0-S2

Paper: PMC12751017
